Paper: PMC8762933
Source: Rummagene, which extracts columns of genes from supplementary tables. Genes are given as human symbols even where the study used another organism, and not in the table's order.

Column: 13046_2022_2240_MOESM2_ESM.xlsx-Table_S4_KRAS_SL_genes-H460
Caption: Cancer cell lines used in this study (Table S**1**)  Additional file 2: Table S1. Cell lines used in this study. Table S2. Inhibitors used for synthetic lethal chemical screens. Table S3. Antibodies used in this study. Table S4.KRAS synthetic lethal (SL) genes
Genes (42): ANAPC1 ANAPC4 CCNA2 CCT2 CDC16 CDC27 CDCA8 COPS3 COPS4 COPS8 CSE1L DHX8 ERH FBL FIP1L1 FREM1 GSPT1 HNRNPC IL10RA IREB2 JAK1 KNL1 METAP2 NEDD8 NOP56 NUP93 NXF1 PLK1 PPP1R8 PSMA5 PSMB5 PSMB6 RIOK1 SAE1 SUV39H2 THOC1 TMED10 UBE2I URI1 USP39 XPO1 ZC3H18

Column: 13046_2022_2240_MOESM2_ESM.xlsx-Table_S4_KRAS_SL_genes-H2122
Genes (37): ANAPC4 CCNA2 CCT2 CDC16 CDC27 COPS3 COPS4 COPS8 CSE1L ERH FBL GDF10 GSPT1 HNRNPC IL10RA JAK1 KIF2C KNL1 MTX2 NEDD8 NOP56 NUP93 NXF1 PLK1 PSMA5 PSMB5 PSMB6 RIMS1 RIOK1 SUV39H2 THOC1 TMED10 UBE2I URI1 USP39 XPO1 ZC3H18

Column: 13046_2022_2240_MOESM2_ESM.xlsx-Table_S4_KRAS_SL_genes-DLD-1
Genes (69): ANAPC1 ANAPC4 BRIX1 CCNA2 CCT2 CDC16 CDC27 CDCA8 COPS3 COPS4 COPS8 CSE1L DCAF13 DCTN4 DHX8 DIDO1 EIF3C EIF3G ERH FBL FIP1L1 FREM1 GDF10 GSPT1 HNRNPC IL10RA IL1RAP IREB2 JAK1 KCNH7 KIF2C KNL1 MAPK7 METAP2 MIS18A MTX2 NEDD8 NF1 NOP56 NUP93 NXF1 PLK1 PPP1R8 PSEN1 PSMA5 PSMB5 PSMB6 RGP1 RIMS1 RIOK1 RPF1 RPF2 SAE1 SMC4 SUV39H2 THOC1 TMED10 TRIM44 TTPAL UBA1 UBA2 UBE2I UHRF2 UQCR10 URI1 USP39 XPO1 ZC3H18 ZC3HAV1L

Column: 13046_2022_2240_MOESM2_ESM.xlsx-Table_S4_KRAS_SL_genes-SKM-1
Genes (1478): AAMP AARS1 AARS2 AASDHPPT AATF ABCB7 ABCE1 ABCF1 ABHD11 ACIN1 ACLY ACO2 ACTL6A ACTR10 ACTR2 ACTR6 ACTR8 ADRM1 ADSL ADSS2 AFG2A AFG2B AGAP9 AHCTF1 AHCY AHCYL1 AIRIM AK6 AKIP1 ALDH18A1 ALDOA ALG1 ALG11 ALG14 ALG2 ALG9 ALYREF ANAPC11 ANAPC2 ANAPC4 ANAPC5 ANKLE2 ANKRD11 ANKRD33B ANKRD49 AP2M1 AP2S1 AQR ARCN1 ARL2 ARMC7 ARPC4 ASH2L ATAD5 ATIC ATL2 ATMIN ATP1A1 ATP2A2 ATP2C1 ATP5F1A ATP5F1B ATP5F1D ATP6AP1 ATP6AP2 ATP6V0B ATP6V0C ATP6V0D1 ATP6V1A ATP6V1B2 ATP6V1D ATP6V1F ATP6V1G1 ATR ATRIP ATXN10 ATXN2L ATXN7L1 AUP1 AURKA AURKB BANF1 BAP1 BCCIP BCL2 BCS1L BIRC5 BPTF BRAF BRD10 BRF2 BUB1B BUB3 BUD23 BUD31 BYSL C18orf21 CACNA1S CAD CAPZB CARNMT1 CARS1 CARS2 CBFB CCAR2 CCDC134 CCDC86 CCNA2 CCND3 CCNH CCT2 CCT3 CCT4 CCT5 CCT6A CCT7 CCT8 CDAN1 CDC123 CDC16 CDC20 CDC23 CDC25B CDC26 CDC27 CDC37 CDC45 CDC5L CDC6 CDCA8 CDIN1 CDIPT CDK1 CDK12 CDK6 CDK7 CDK9 CDS2 CDT1 CEBPA CEBPZ CENATAC CENPA CENPI CENPK CENPM CENPN CENPW CEP43 CEP55 CEP57 CERS2 CFAP298 CFL1 CHAF1A CHCHD3 CHD4 CHEK1 CHERP CHKA CHMP2A CHMP4B CHMP6 CHMP7 CHORDC1 CIAO1 CIAO2B CIAO3 CINP CITED2 CKAP5 CLEC11A CLNS1A CLP1 CLSPN CLTC CNOT1 CNOT11 CNPY2 COA5 COA7 COG3 COG4 COPA COPB1 COPB2 COPE COPG1 COPS3 COPS4 COPS5 COPS6 COPZ1 COQ2 COX10 COX11 COX15 COX17 COX4I1 COX6B1 CPD CPSF1 CPSF2 CPSF3 CPSF6 CREBBP CRNKL1 CSE1L CSNK2B CSTF1 CSTF3 CTAGE4 CTAGE8 CTAGE9 CTC1 CTCF CTPS1 CTR9 CTU2 CUL2 CWC15 CYC1 CYCS DAD1 DAP3 DARS1 DARS2 DAXX DBR1 DCAF1 DCAF7 DCPS DCTN1 DCTN2 DCTN3 DCTN5 DDB1 DDI2 DDOST DDX1 DDX18 DDX20 DDX21 DDX23 DDX27 DDX39B DDX46 DDX47 DDX49 DDX51 DDX52 DDX54 DDX55 DDX56 DGCR8 DHDDS DHFR DHODH DHPS DHRSX DHX15 DHX16 DHX30 DHX33 DHX37 DHX38 DHX8 DHX9 DIMT1 DIS3 DKC1 DLD DLST DMAP1 DNAAF10 DNAJA3 DNAJB2 DNAJC11 DNAJC17 DNAJC8 DNAJC9 DNLZ DNM2 DNMT1 DOHH DOLK DONSON DPAGT1 DPH3 DPH6 DPY30 DTL DTYMK DUT DYNC1H1 DYNLL1 DYRK1A E2F3 E4F1 EARS2 EBNA1BP2 ECD EED EEF1A1 EEF2 EEFSEC EFTUD2 EIF1 EIF1AD EIF1AX EIF2B1 EIF2B2 EIF2B3 EIF2B4 EIF2B5 EIF2S1 EIF2S2 EIF2S3 EIF3A EIF3B EIF3C EIF3CL EIF3D EIF3G EIF3I EIF3K EIF3L EIF3M EIF4A3 EIF4B EIF4G1 EIF5 EIF5A EIF5AL1 EIF5B EIF6 ELAC2 ELOB ELOC ELOVL1 ELP1 ELP3 ELP4 ELP5 ELP6 EMC1 EMC2 EMC6 EMC7 EMG1 ENO1 ENY2 EPC2 EPRS1 ERCC1 ERCC2 ERCC3 ERCC4 ERH ESPL1 ESX1 ETF1 EXOC2 EXOC3 EXOC7 EXOSC1 EXOSC10 EXOSC2 EXOSC4 EXOSC6 EXOSC7 EXOSC8 EXTL1 EZH2 F8A1 F8A2 F8A3 FAF2 FAM32A FAM50A FAM86B2 FANCD2 FARS2 FARSA FARSB FAU FBL FDX2 FDXR FEN1 FIP1L1 FKBPL FNTB FOXM1 FPGS FURIN FZR1 GABPB1 GADD45GIP1 GAK GANAB GAPDH GART GATA2 GATB GATC GBF1 GCLC GCN1 GCSH GEMIN4 GEMIN5 GET1 GET3 GET4 GFER GFI1 GFPT1 GGA3 GIGYF2 GINS2 GINS3 GINS4 GIT2 GLE1 GMEB1 GMPPB GMPS GNB1 GNB1L GNB2 GNG5 GNL2 GNL3 GNL3L GOLGA6A GOLGA6L1 GOLGA6L4 GOLGA8O GPI GPN1 GPN2 GPN3 GPS1 GPX4 GRPEL1 GRWD1 GSPT1 GSS GTF2B GTF2E1 GTF2E2 GTF2H1 GTF2H3 GTF2H4 GTF3A GTF3C1 GTF3C2 GTF3C3 GTF3C4 GTPBP4 GUK1 H2AC13 H2AC14 H2AC18 H2AC19 H2AC20 H2AC21 H2AZ1 H2BC12 H2BC13 H2BC18 H2BC21 H2BC3 H3C13 H3C14 H3C15 H3C2 H4C14 H4C15 HAPSTR1 HARS1 HASPIN HAUS1 HAUS3 HAUS4 HAUS5 HAUS7 HAUS8 HCFC1 HDAC3 HEATR1 HECTD1 HEMK2 HGS HINFP HIVEP3 HJURP HMGB1 HMGB3 HMGCR HMGCS1 HNRNPA2B1 HNRNPC HNRNPK HNRNPL HNRNPU HSCB HSD17B10 HSF1 HSP90B1 HSPA5 HSPA9 HSPD1 HSPE1 HTATSF1 HUS1 HYOU1 IARS1 IARS2 ICMT IGBP1 IGF1R ILF2 ILF3 IMP3 IMP4 IMPDH2 INCENP ING3 INO80 INTS1 INTS11 INTS15 INTS2 INTS3 INTS4 INTS5 INTS9 IPO11 IPO13 IPO7 IPO9 IREB2 IRS2 IRX6 ISCU ISG20L2 KANSL2 KARS1 KAT2A KAT5 KAT8 KCMF1 KCTD10 KDM8 KDSR KIF11 KIF23 KIFC2 KIN KLF16 KMT2B KMT5A KNTC1 KPNA2 KPNB1 KRAS KRI1 KRR1 KTI12 LAMTOR2 LARP4B LARS1 LARS2 LAS1L LDB1 LETM1 LIAS LIG1 LIN52 LIPT1 LIPT2 LMNA LMO2 LONP1 LRR1 LSM11 LSM12 LSM2 LSM4 LSM7 LTO1 LTV1 LUC7L3 LYL1 MAD1L1 MAD2L1 MAD2L2 MAGOH MAK16 MAPK1 MAPK3 MARS2 MASTL MAT2A MAU2 MAX MBTPS1 MBTPS2 MCL1 MCM2 MCM3 MCM4 MCM5 MCM6 MCM7 MCMBP MDN1 MED1 MED11 MED12 MED14 MED16 MED17 MED18 MED19 MED20 MED21 MED24 MED25 MED30 MED8 MEF2D MEPCE METAP2 METTL1 METTL14 METTL16 METTL3 MEX3C MICOS10 MIS12 MMGT1 MMS19 MOB4 MOGS MPHOSPH10 MPI MRGBP MRPL12 MRPL16 MRPL18 MRPL21 MRPL23 MRPL28 MRPL34 MRPL37 MRPL38 MRPL4 MRPL42 MRPL43 MRPL44 MRPL46 MRPL48 MRPL51 MRPL53 MRPL57 MRPS15 MRPS16 MRPS24 MRPS25 MRPS27 MRPS35 MRPS6 MTG2 MTHFD1 MTOR MTPAP MUC20 MVD MVK MYB MYBBP1A MYBL2 MYC MYH9 NAA10 NAA15 NAA25 NAA35 NAA50 NAMPT NAPA NARS1 NARS2 NAT10 NBAS NBPF10 NBPF11 NBPF12 NCAPD2 NCAPG NCAPG2 NCAPH NCAPH2 NCBP1 NCBP2 NDC80 NDOR1 NDUFAB1 NEDD1 NEDD8 NEFM NELFB NFE2L1 NFS1 NFYA NGDN NGLY1 NHP2 NIP7 NKAP NLE1 NLRC5 NOB1 NOC2L NOC4L NOL10 NOL11 NOL12 NOL6 NOL9 NOM1 NOP10 NOP16 NOP2 NOP56 NOP58 NOP9 NPIPA1 NPIPA7 NPIPA8 NPIPB5 NPLOC4 NPM1 NR2C2AP NRDE2 NRF1 NSA2 NSF NSFL1C NSL1 NSMCE1 NSMCE2 NSMCE3 NSMCE4A NUBP1 NUBP2 NUDC NUDCD3 NUDT10 NUDT11 NUDT21 NUDT4 NUF2 NUMA1 NUP107 NUP133 NUP153 NUP155 NUP160 NUP205 NUP214 NUP43 NUP54 NUP62 NUP85 NUP88 NUP93 NUP98 NUS1 NVL NXF1 OGDH OGT ORC1 ORC3 ORC4 ORC6 OSBP OSGEP OSTC PABPN1 PAFAH1B1 PAICS PAK1IP1 PAK2 PAM16 PARG PARS2 PBXIP1 PCBP1 PCBP2 PCF11 PCID2 PCNA PCYT1A PDCD2 PDCD6IP PDCL PDE4DIP PDSS2 PELO PELP1 PES1 PET117 PFAS PFDN6 PFN1 PGAM1 PGD PGGT1B PGK1 PGM3 PGS1 PHB1 PHB2 PHF5A PHLDB3 PI4KB PIK3C3 PIK3CD PIM2 PKM PKMYT1 PLK1 PMF1 PMF1-BGLAP PMM2 PMPCA PMPCB PMVK PNISR PNKP PNN PNO1 PNPT1 POC1A POC5 POLA1 POLA2 POLD1 POLD2 POLD3 POLE POLE2 POLG POLG2 POLR1A POLR1B POLR1C POLR1E POLR1F POLR1G POLR2A POLR2B POLR2C POLR2D POLR2G POLR2I POLR2J POLR2J2 POLR2J3 POLR2L POLR3A POLR3B POLR3C POLR3H POLR3K POLRMT POP5 POP7 POT1 PPA2 PPAN PPAN-P2RY11 PPAT PPCDC PPCS PPIA PPIAL4D PPIL2 PPP1CA PPP1CB PPP1R10 PPP1R11 PPP1R15B PPP1R18 PPP1R2 PPP1R8 PPP2CA PPP2R1A PPP2R3C PPP4C PPP6C PRAMEF6 PRC1 PRCC PREB PRELID1 PREX1 PRIM1 PRIM2 PRKAR1A PRKCE PRKDC PRMT1 PRMT5 PRORP PRPF18 PRPF19 PRPF3 PRPF31 PRPF38A PRPF38B PRPF4 PRPF6 PRPF8 PSMA1 PSMA2 PSMA3 PSMA4 PSMA5 PSMA6 PSMA7 PSMB1 PSMB2 PSMB3 PSMB4 PSMB6 PSMB7 PSMC1 PSMC2 PSMC3 PSMC4 PSMC5 PSMC6 PSMD1 PSMD11 PSMD12 PSMD13 PSMD14 PSMD2 PSMD3 PSMD4 PSMD6 PSMD7 PSMD8 PSMG3 PSMG4 PSTK PTMA PTPA PTPMT1 PTPN23 PUF60 PWP1 PWP2 PYROXD1 QRSL1 RAB5C RABGEF1 RABGGTA RABGGTB RACGAP1 RACK1 RAD17 RAD21 RAD51 RAD51C RAD51D RAD9A RAE1 RAF1 RAN RANBP1 RANBP3 RANGAP1 RAP1GDS1 RAP2B RARS1 RARS2 RAVER1 RBBP4 RBBP6 RBM14 RBM14-RBM4 RBM15 RBM17 RBM19 RBM28 RBM8A RBMX RBX1 RCC1 RCE1 RCL1 REV3L RFC1 RFC2 RFC3 RFC5 RFK RFT1 RGPD5 RGPD6 RHBG RICTOR RINT1 RIOK2 RMP64 RNASEH2A RNF103-CHMP3 RNF113A RNF168 RNF20 RNF40 RNGTT RNH1 RNPC3 RNPS1 ROMO1 RPA1 RPA2 RPAIN RPAP1 RPL10 RPL10A RPL11 RPL12 RPL13 RPL13A RPL14 RPL15 RPL17 RPL18 RPL18A RPL19 RPL22 RPL23 RPL23A RPL24 RPL26 RPL27 RPL27A RPL28 RPL3 RPL30 RPL31 RPL32 RPL34 RPL35 RPL35A RPL36 RPL37 RPL37A RPL38 RPL39L RPL4 RPL5 RPL6 RPL7 RPL7A RPL7L1 RPL8 RPL9 RPLP0 RPLP2 RPN1 RPN2 RPP14 RPP21 RPP30 RPP40 RPRD1B RPS10 RPS11 RPS12 RPS13 RPS14 RPS15 RPS15A RPS16 RPS17 RPS18 RPS19 RPS2 RPS20 RPS23 RPS25 RPS27A RPS28 RPS29 RPS3 RPS3A RPS4X RPS5 RPS6 RPS7 RPS8 RPS9 RPSA RPTOR RRM1 RRM2 RRN3 RRS1 RTCB RTEL1 RTF1 RTTN RUNX1 RUVBL1 RUVBL2 SACM1L SAE1 SAMM50 SAP18 SAP30BP SARS2 SART1 SART3 SBNO1 SCAF1 SCAP SCD SCO2 SCRIB SDAD1 SDE2 SDHA SDHB SDHC SDHD SEC13 SEC22B SEC61A1 SECISBP2 SEL1L SEPHS2 SEPSECS SETD1A SETD1B SETDB1 SETSIP SF1 SF3A1 SF3A2 SF3A3 SF3B1 SF3B2 SF3B3 SF3B5 SGF29 SGO1 SHOC2 SHQ1 SINHCAF SKA1 SKIC8 SLC20A1 SLC33A1 SLC35B1 SLC4A1 SLC4A7 SLC5A3 SLC7A6OS SMARCA5 SMARCB1 SMARCD1 SMC1A SMC2 SMC3 SMC4 SMC5 SMG1 SMG5 SMG7 SMU1 SNAPC1 SNAPC2 SNAPC4 SNAPC5 SNF8 SNIP1 SNRNP200 SNRNP25 SNRNP35 SNRNP70 SNRPA1 SNRPB SNRPD1 SNRPD2 SNRPD3 SNRPE SNRPF SNRPG SNU13 SNUPN SNW1 SOD1 SON SP1 SPATA31A3 SPATA31A5 SPATA31A7 SPC24 SPDYE5 SPDYE6 SPI1 SPOUT1 SPTLC1 SPTLC2 SRBD1 SRCAP SREBF1 SRF SRP14 SRP19 SRP54 SRP72 SRRM1 SRRT SRSF1 SRSF2 SRSF3 SRSF7 SS18L2 SSRP1 SSU72 STAG1 STEAP3 STEEP1 STIP1 STK11 STN1 STRIP1 STT3A SUPT16H SUPT20H SUPT5H SUPT6H SUPT7L SUPV3L1 SYMPK SYVN1 TACC3 TADA1 TADA2B TAF1C TAF1D TAF3 TAF5L TAF6 TAF6L TAMM41 TANGO6 TARDBP TARS1 TARS2 TBC1D3 TBC1D3B TBC1D3C TBC1D3F TBC1D3G TBC1D3H TBCA TBCB TBCC TBCD TCP1 TEDC1 TEFM TELO2 TEN1 TERF2 TERT TEX10 TFAP4 TFIP11 TFRC THG1L THOC2 THOC3 THOC5 THOC7 TICRR TIMELESS TIMM10 TIMM23 TIMM44 TKT TMED10 TMED2 TMEM258 TMX2 TNNT2 TNPO3 TOE1 TOMM20 TOMM22 TOMM40 TONSL TOP1 TOP2A TOPBP1 TP53RK TPI1 TPSG1 TPT1 TRA2B TRAIP TRAPPC1 TRAPPC4 TRAPPC5 TRAPPC8 TRIAP1 TRIM28 TRIM37 TRIM52 TRIR TRMT112 TRMT5 TRMT61A TRNAU1AP TRNT1 TRPM7 TRRAP TSC2 TSEN34 TSEN54 TSLIG1 TSR1 TSR2 TTC1 TTC27 TTF2 TTI1 TTI2 TUBA1B TUBB TUBG1 TUBGCP2 TUBGCP3 TUFM TUT1 TXNL4A TYMS U2AF1 U2AF2 U2SURP UBA1 UBA3 UBA5 UBA52 UBE2G2 UBE2I UBE2N UBE4B UBL5 UBR4 UBTF UFC1 UFD1 UFSP2 UGP2 UHRF1 UMPS UNC119B UNC45A UNC50 UPF1 UPF2 UQCRC1 UQCRC2 URB1 URB2 URM1 UROD USO1 USP10 USP14 USP17L12 USP17L21 USP32 USP35 USP39 USP5 UTP14A UTP15 UTP20 UTP23 UTP4 UTP6 UXT VARS1 VARS2 VCP VMA12 VMA22 VMP1 VPS11 VPS13D VPS25 VPS28 VPS29 VPS33A VPS35 VPS45 VRTN WAPL WARS1 WASHC1 WBP11 WDR1 WDR12 WDR18 WDR25 WDR26 WDR3 WDR33 WDR36 WDR4 WDR43 WDR46 WDR5 WDR55 WDR74 WDR75 WDR77 WDR82 WEE1 WNK1 WTAP XAB2 XPO1 XPO5 XRCC3 XRCC5 XRCC6 YAE1 YARS1 YARS2 YEATS4 YJU2 YME1L1 YRDC YTHDC1 YY1 ZBTB11 ZBTB17 ZBTB35 ZC3H10 ZC3H3 ZC3H4 ZCRB1 ZFR ZMAT2 ZMAT5 ZNF574 ZNF622 ZNG1B ZNG1E ZNG1F ZNHIT2 ZPR1 ZWINT

Column: 13046_2022_2240_MOESM2_ESM.xlsx-Table_S4_KRAS_SL_genes-NB4
Genes (1480): AAMP AARS1 AARS2 AASDHPPT AATF ABCB7 ABCE1 ABCF1 ABHD11 ABT1 ACO2 ACTL6A ACTR10 ACTR1A ACTR2 ACTR5 ACTR8 ADAT3 ADSL ADSS2 AFG2A AFG2B AFG3L2 AGPS AHCTF1 AHCY AIRIM AK2 ALDOA ALG1 ALG2 ALYREF AMY1A AMY1B AMY1C ANAPC10 ANAPC11 ANAPC2 ANAPC4 ANAPC5 ANKLE2 ANKRD49 AP2M1 AP2S1 AQR ARCN1 ARHGAP11B ARHGAP35 ARID3C ARIH1 ARL17B ARL2 ARMC7 ARPC4 ASH2L ASPM ATG4D ATIC ATL2 ATMIN ATP1A1 ATP2A2 ATP2B1 ATP5F1A ATP5F1B ATP5F1D ATP6AP1 ATP6AP2 ATP6V0B ATP6V0C ATP6V0D1 ATP6V1A ATP6V1B2 ATP6V1D ATP6V1F ATP6V1G1 ATP6V1H ATR ATRIP AURKA AURKAIP1 AURKB BANF1 BAZ2A BCCIP BCL2 BCS1L BICRA BIRC5 BLTP2 BOP1 BORA BRD1 BRD10 BRF2 BRIX1 BTG1 BUB1B BUB3 BUD23 BUD31 BYSL C10orf88 C18orf21 C5AR2 C6orf132 CA11 CAB39 CACTIN CAD CALM3 CAPZB CARD8 CARNMT1 CARS1 CARS2 CBFB CCDC9 CCNA2 CCNB1 CCNF CCNH CCNK CCNQ CCT2 CCT3 CCT4 CCT5 CCT6A CCT7 CCT8 CCZ1 CDAN1 CDC123 CDC16 CDC20 CDC23 CDC27 CDC37 CDC40 CDC45 CDC5L CDC7 CDC73 CDCA5 CDCA8 CDIPT CDK1 CDK10 CDK12 CDK13 CDK7 CDK9 CDKN2AIP CDS2 CDT1 CEBPA CEBPZ CENATAC CENPA CENPM CENPW CEP57 CFAP20 CFAP298 CFAP410 CFL1 CHAF1A CHAF1B CHD1 CHD4 CHD8 CHEK1 CHERP CHMP1A CHMP2A CHMP4B CHMP6 CHORDC1 CHTF18 CIAO1 CIAO2B CIAO3 CINP CKAP5 CLNS1A CLP1 CLTC CMTR1 CNOT1 CNOT3 COA5 COA6 COASY COG4 COPA COPB1 COPB2 COPE COPS2 COPS3 COPS4 COPS5 COPS6 COQ4 COQ6 COX10 COX11 COX15 COX17 COX4I1 COX5A COX6B1 COX7C CPSF1 CPSF2 CPSF3 CRNKL1 CSE1L CSNK1A1 CSNK2B CSTF1 CTAGE4 CTAGE8 CTAGE9 CTC1 CTCF CTDP1 CTDSPL2 CTPS1 CTR9 CTU2 CUL3 CWC15 CYB5B CYC1 CYCS CYTH2 DAD1 DAP3 DARS1 DARS2 DAXX DBP DBR1 DCAF1 DCAF7 DCTN1 DCTN2 DCTN3 DCTN5 DDB1 DDOST DDX1 DDX11 DDX18 DDX20 DDX21 DDX23 DDX27 DDX39B DDX42 DDX46 DDX47 DDX49 DDX5 DDX51 DDX54 DDX56 DEPDC5 DHDDS DHFR DHODH DHPS DHRSX DHX15 DHX33 DHX35 DHX37 DHX38 DHX8 DHX9 DIAPH1 DIMT1 DIS3 DKC1 DLD DMAP1 DNAAF10 DNAJA3 DNAJC17 DNAJC9 DNLZ DNM1L DNM2 DNMT1 DOHH DOLK DONSON DPAGT1 DPH1 DPH3 DPH5 DPH6 DPY30 DSN1 DTL DTYMK DUT DYNC1H1 DYNC1I2 DYNC1LI1 DYNLL1 E4F1 EARS2 EBNA1BP2 ECD EEF1A1 EEF2 EEFSEC EFTUD2 EIF1 EIF1AD EIF1AX EIF2B2 EIF2B3 EIF2B4 EIF2B5 EIF2S1 EIF2S2 EIF2S3 EIF3B EIF3C EIF3CL EIF3D EIF3E EIF3G EIF3I EIF4A1 EIF4A3 EIF5 EIF5A EIF5AL1 EIF5B EIF6 ELAC2 ELL ELP1 ELP3 ELP4 ELP5 ELP6 EMC1 EMC2 EMC3 EMC4 EMC6 EMC7 EMG1 ENO1 EPC2 EPRS1 EPS8L3 ERCC2 ERCC3 ERH ESPL1 ESS2 ETF1 EXOC3 EXOC7 EXOSC1 EXOSC10 EXOSC2 EXOSC3 EXOSC4 EXOSC6 EXOSC7 FAM193A FAM50A FAM86B2 FARS2 FARSA FARSB FASTKD5 FAU FBL FDPS FDX1 FDX2 FDXR FEN1 FIP1L1 FKBPL FNTB FPGS FTSJ3 FURIN FUT1 FXN GABPA GABPB1 GADD45GIP1 GAK GAPDH GART GATA2 GATB GCLC GCSH GEMIN2 GEMIN4 GEMIN5 GEMIN8 GET1 GFER GFM1 GFPT1 GGA3 GGPS1 GINS2 GINS3 GINS4 GLE1 GMPPB GMPS GNB1L GNG5 GNG8 GNL2 GNL3 GNL3L GOLGA6A GOLGA6B GOLGA6C GOLGA6D GOLGA6L1 GOLGA6L4 GOLGA8J GOLGA8K GOLGA8M GOLGA8N GOLGA8O GOLGA8R GOSR2 GPKOW GPN1 GPN2 GPN3 GPS1 GPX4 GRIN2D GRPEL1 GRWD1 GSPT1 GSS GTF2B GTF2H2 GTF2H2C GTF2H2C_2 GTF3A GTF3C1 GTF3C3 GTF3C4 GTPBP4 GTSE1 GUK1 H2AC13 H2AC14 H2AC18 H2AC19 H2AC20 H2AC21 H2BC13 H2BC15 H2BC18 H2BC21 H2BC3 H3C13 H3C14 H3C15 HAPSTR1 HARS1 HARS2 HAUS1 HAUS3 HAUS4 HAUS5 HAUS7 HAUS8 HCFC1 HDAC3 HEATR1 HEATR6 HEMK2 HEXIM1 HGS HINFP HIRA HJURP HMGB1 HMGCR HMGCS1 HNRNPA2B1 HNRNPC HNRNPH1 HNRNPK HNRNPL HNRNPM HNRNPU HSCB HSD17B10 HSD17B12 HSPA14 HSPA5 HSPA8 HSPA9 HSPE1 HTATSF1 HUS1 HUWE1 HYPK IARS1 IARS2 ICAM1 ICAM3 ICAM4 ICAM5 ICMT IDH3A IGF1R IKZF1 ILF2 ILF3 IMP3 IMP4 IMPDH2 INAFM1 INCENP INO80 INTS1 INTS11 INTS13 INTS3 INTS5 INTS9 IPO11 IPO13 IPO7 IPPK ISCA1 ISCU ISG20L2 ITPK1 ITPR2 JUNB KANSL1 KANSL3 KARS1 KAT2A KAT5 KAT7 KAT8 KATNB1 KDM1A KDM2A KDM8 KDSR KEAP1 KIF11 KIF15 KIF18A KIF23 KIN KNTC1 KPNB1 KRAS KRI1 KRR1 LARS1 LARS2 LAS1L LCMT1 LDB1 LIAS LIG1 LIG3 LIN52 LIPT2 LMO2 LONP1 LPCAT1 LRR1 LSG1 LSM11 LSM2 LSM3 LSM4 LSM7 LTO1 LTV1 LUC7L3 MAD2L1 MAD2L1BP MAD2L2 MAGOH MAK16 MAMSTR MAP3K7 MARCHF5 MARS2 MASTL MAT2A MAU2 MAX MBNL1 MBTPS2 MCL1 MCM2 MCM3 MCM3AP MCM4 MCM5 MCM6 MCM7 MCMBP MDN1 MEAF6 MECR MED1 MED11 MED12 MED14 MED16 MED17 MED18 MED19 MED20 MED21 MED22 MED23 MED24 MED30 MED7 MED8 MED9 MEPCE METAP1 METTL1 METTL14 METTL16 METTL3 MEX3C MFAP1 MICOS10 MIPEP MIS18A MMGT1 MMS19 MMS22L MOCS3 MPHOSPH10 MPI MRPL10 MRPL12 MRPL17 MRPL20 MRPL21 MRPL28 MRPL34 MRPL38 MRPL4 MRPL41 MRPL43 MRPL46 MRPL53 MRPL57 MRPL9 MRPS11 MRPS14 MRPS15 MRPS16 MRPS18A MRPS18B MRPS21 MRPS22 MRPS24 MRPS25 MRPS26 MRPS27 MRPS34 MRPS6 MRTO4 MTF1 MTG2 MTHFD1 MTOR MTPAP MTREX MUC16 MVD MVK MYB MYBBP1A MYBL2 MYC MYH7B MYH9 NAA10 NAA15 NAA25 NAA50 NAIF1 NAMPT NAPA NARS1 NAT10 NBPF10 NBPF12 NBPF14 NBPF15 NCAPD2 NCAPG NCAPH NCBP1 NCBP2 NCOR2 NDC80 NDE1 NDOR1 NDUFA13 NDUFA7 NDUFAB1 NEDD8 NEFM NEK1 NELFB NFS1 NFYA NFYC NGDN NHP2 NIP7 NIPBL NKAP NLE1 NMD3 NOB1 NOC2L NOC3L NOC4L NOL10 NOL12 NOL6 NOL9 NOM1 NOP10 NOP16 NOP2 NOP53 NOP56 NOP58 NOP9 NOPCHAP1 NPIPA1 NPIPA7 NPIPA8 NPIPB5 NPIPB9 NPLOC4 NPRL3 NR2C2AP NRBP1 NRDE2 NRF1 NSA2 NSF NSL1 NSMCE1 NSMCE2 NSMCE3 NTN5 NUBP1 NUBP2 NUDC NUDCD3 NUDT21 NUF2 NUMA1 NUP133 NUP153 NUP160 NUP214 NUP43 NUP85 NUP88 NUP93 NUP98 NUS1 NUTF2 NVL NXF1 OAZ1 ODAD1 OGA OGDH OGT OIP5 ORC1 ORC6 OSBP OSGEP OTOP1 OXSM P2RY11 PABPN1 PAFAH1B1 PAICS PAK1IP1 PAM16 PARG PCBP1 PCBP2 PCF11 PCID2 PCNA PCYT1A PDAP1 PDCD2 PDE4DIP PDRG1 PDSS2 PEDS1 PEDS1-UBE2V1 PELP1 PES1 PET117 PEX5 PEX7 PFAS PFDN2 PFDN6 PFN1 PGAM1 PGD PGK1 PGM3 PGS1 PHB1 PHB2 PHF12 PHF5A PHLDB3 PI4KB PIAS1 PIK3C3 PISD PKM PKMYT1 PLK1 PLRG1 PMF1 PMF1-BGLAP PML PMPCA PMPCB PMVK PNKP PNN PNO1 POLA1 POLA2 POLD2 POLD3 POLE POLE2 POLG POLG2 POLR1A POLR1B POLR1C POLR1E POLR1F POLR1G POLR1H POLR2A POLR2B POLR2C POLR2D POLR2E POLR2F POLR2G POLR2H POLR2I POLR2J POLR2J2 POLR2J3 POLR2L POLR3A POLR3C POLR3E POLR3H POLR3K POLRMT POP4 POP5 POP7 PPA1 PPA2 PPAN PPAN-P2RY11 PPAT PPCDC PPCS PPIA PPIAL4D PPIE PPIL2 PPP1CB PPP1R11 PPP1R8 PPP2CA PPP2R1A PPP4C PPP4R2 PPP6C PPWD1 PQBP1 PRC1 PREB PRELID1 PREX1 PRIM1 PRIM2 PRKRIP1 PRMT1 PRMT5 PRORP PRPF18 PRPF19 PRPF3 PRPF31 PRPF38A PRPF38B PRPF4 PRPF6 PRPF8 PRUNE1 PSMA1 PSMA3 PSMA6 PSMA7 PSMB2 PSMB3 PSMB4 PSMB5 PSMB6 PSMB7 PSMC2 PSMC3 PSMC4 PSMC5 PSMC6 PSMD1 PSMD11 PSMD12 PSMD13 PSMD14 PSMD2 PSMD3 PSMD4 PSMD6 PSMD7 PSMG3 PSTK PTMA PTPA PTPMT1 PTPN23 PUF60 PWP1 PWP2 PYROXD1 QRSL1 QTRT1 RAB5C RABGGTA RABGGTB RABIF RACK1 RAD17 RAD21 RAD51 RAD51C RAD51D RAD9A RAF1 RAN RANGAP1 RARA RARS1 RARS2 RAVER1 RBBP5 RBBP6 RBM14 RBM14-RBM4 RBM17 RBM19 RBM22 RBM25 RBM28 RBM39 RBM8A RBMX RBX1 RCC1 RCC1L RCL1 RDH8 RFC1 RFC2 RFC3 RFC5 RFK RFT1 RGPD5 RGPD6 RGPD8 RHOA RINT1 RIOK2 RMP64 RNASEK RNF113A RNF40 RNGTT RNH1 RNPC3 ROMO1 RPA1 RPA2 RPAIN RPAP1 RPE RPF1 RPL10 RPL10A RPL11 RPL12 RPL13 RPL13A RPL14 RPL15 RPL17 RPL18 RPL18A RPL19 RPL23 RPL23A RPL24 RPL26 RPL27 RPL27A RPL28 RPL29 RPL3 RPL30 RPL31 RPL32 RPL34 RPL35 RPL35A RPL36 RPL37 RPL37A RPL38 RPL39L RPL4 RPL5 RPL6 RPL7 RPL7A RPL8 RPL9 RPLP0 RPLP1 RPLP2 RPN1 RPP21 RPP25L RPP30 RPP38 RPRD1B RPS10 RPS11 RPS12 RPS13 RPS14 RPS15 RPS15A RPS16 RPS17 RPS18 RPS19 RPS2 RPS20 RPS23 RPS25 RPS27A RPS28 RPS29 RPS3 RPS3A RPS4X RPS5 RPS6 RPS7 RPS8 RPS9 RPSA RPTOR RPUSD4 RRM1 RRM2 RRP1 RRS1 RSL24D1 RSPH10B2 RTCB RTEL1 RTF1 RTTN RUMY4 RUVBL1 RUVBL2 SACK1E SACM1L SAE1 SAFB SAMM50 SAP18 SAP30BP SARS2 SART1 SCAP SCD SCO2 SCYL1 SDAD1 SDE2 SDHA SDHB SEC13 SEC22B SEC23B SEC61A1 SEPHS2 SEPSECS SEPTIN7 SETD1A SETDB1 SF1 SF3A1 SF3A2 SF3A3 SF3B1 SF3B2 SF3B3 SF3B4 SF3B5 SGF29 SGO1 SHOC2 SHQ1 SIN3A SKA1 SKA2 SKA3 SKIC8 SLC1A5 SLC1A6 SLC20A1 SLC25A26 SLC29A1 SLC35B1 SLC4A1 SLC7A6OS SLC8A2 SLU7 SMC1A SMC2 SMC3 SMC4 SMC5 SMNDC1 SMU1 SNAPC2 SNAPC4 SNAPC5 SNF8 SNIP1 SNRNP200 SNRNP25 SNRNP35 SNRNP70 SNRPA1 SNRPB SNRPD1 SNRPD2 SNRPD3 SNRPE SNRPF SNRPG SNU13 SNUPN SNW1 SOD1 SOD2 SON SPACA4 SPAG5 SPC24 SPC25 SPDL1 SPDYE5 SPHK2 SPI1 SPOUT1 SPRTN SPTLC2 SRBD1 SREBF1 SREBF2 SRP19 SRRM1 SRRM2 SRRT SRSF1 SRSF2 SRSF7 SS18L2 SSRP1 SSU72 STEAP3 STK11 STN1 STRAP STRIP1 STRN4 SULT2B1 SUMO2 SUPT16H SUPT5H SUPT6H SUPV3L1 SYF2 SYNGR4 SYT15 TACC3 TADA1 TADA2B TADA3 TAF1C TAF2 TAF3 TAF5 TAF6 TAF6L TAMM41 TANGO6 TARS1 TARS2 TBC1D3 TBC1D3B TBC1D3C TBC1D3F TBC1D3G TBC1D3H TBCA TBCB TBCC TBCD TBL3 TCP1 TEDC1 TEFM TELO2 TEN1 TENT4B TERF2 TEX10 TFIP11 TFPT TFRC THAP11 THG1L THOC1 THOC2 THOC3 THOC5 THOC6 THOC7 TIMELESS TIMM10 TIMM23 TKT TMEM143 TMEM41A TMX2 TNPO3 TOE1 TOMM22 TONSL TOP1 TOP2A TP53RK TPI1 TPRX1 TPT1 TPX2 TRAIP TRAPPC1 TRAPPC11 TRAPPC4 TRAPPC5 TRAPPC8 TRIAP1 TRIM24 TRIM28 TRIM49D1 TRIR TRMT112 TRMT5 TRMT61A TRNAU1AP TRNT1 TRPM7 TRRAP TSC1 TSC2 TSEN2 TSEN34 TSEN54 TSLIG1 TSLIG3B TSR1 TSR2 TTC1 TTC14 TTC27 TTC5 TTI1 TTI2 TTYH1 TUBB TUBB4B TUBB8 TUBD1 TUBG1 TUBGCP2 TUBGCP5 TUT1 TXNL4A TYK2 TYMS U2AF1 U2AF2 UBA1 UBA2 UBA3 UBA52 UBE2I UBE2K UBE2M UBL5 UBTF UCHL5 UFD1 UHRF1 UMPS UNC13D UNC45A UPF1 UPF2 UQCRC1 UQCRC2 URB1 URB2 UROD USO1 USP17L12 USP17L21 USP37 USP39 USP5 USP8 USP9X UTP15 UTP20 UTP23 UTP25 UTP4 UTP6 UXT VARS1 VARS2 VCP VMA12 VMA22 VMP1 VPS13D VPS16 VPS25 VPS28 VPS45 VRK1 WAPL WARS1 WASHC1 WDR1 WDR12 WDR18 WDR3 WDR33 WDR36 WDR4 WDR43 WDR46 WDR55 WDR7 WDR74 WDR75 WDR77 WDR82 WDR83 WEE1 WNK1 WRAP53 WRAP73 WTAP XAB2 XPO1 XRCC3 XRCC6 XRN2 YAE1 YARS1 YARS2 YJU2 YJU2B YME1L1 YRDC YTHDC1 YY1 ZBTB11 ZBTB2 ZBTB35 ZBTB7B ZC3H4 ZC3H8 ZEB2 ZFP36L2 ZGLP1 ZMAT2 ZMAT5 ZNF22 ZNF492 ZNF541 ZNF574 ZNF598 ZNF622 ZNG1A ZNG1B ZNG1E ZNG1F ZNHIT2 ZPR1 ZSWIM9 ZWINT

Column: 13046_2022_2240_MOESM2_ESM.xlsx-Table_S4_KRAS_SL_genes-COMMON_GENE
Genes (21): ANAPC4 CCNA2 CCT2 CDC16 CDC27 COPS3 COPS4 CSE1L ERH FBL GSPT1 HNRNPC NEDD8 NOP56 NUP93 NXF1 PLK1 PSMB6 UBE2I USP39 XPO1
